Source: Rummagene, which extracts columns of genes from supplementary tables. Genes are given as human symbols even where the study used another organism, and not in the table's order.

Genes (5): ADRB2 MERTK RPE65 TRPV1 VEGFA
Column: molecules-28-03500.nxml--Target_Gene
Caption: after basic research as well as a variety of delivery carriers, as shown in **Table 5**  NAD clinical trialsRPE65MERTKVEGFMCOP23HADRB2TRPV1VEGF-1TGF-β2

Paper: PMC10141718
